Paper: PMC11664121
Source: Rummagene, which extracts columns of genes from supplementary tables. Genes are given as human symbols even where the study used another organism, and not in the table's order.

Column: CAM4-13-e70525-s001.docx-0-Gene_name
Genes (68): FAF1, HERC2, CD226, ACTN1, TUT4, CXCL12, BCL9, XIAP, ADAM23, ATP2A2, IL21R, ARID1A, ADARB1, ZNF804A, TP73, EZH2, EML6, TP53, CD79A, CBLB, CDH2, CAV1, EP300, ATP1B1, BCL2, CD4, CD79B, TRRAP, APBB2, CD86, IL4R, TNIK, CFLAR, H1-5, TLR8, ADRB2, TP53BP1, CD44, BCLAF1, TNFRSF13B, TNFRSF10A, CACNA1D, USP9X, CUL9, IGF1R, IL17RB, CDKN1B, IKZF2, GUCY2C, VWF, WNT3, CNR1, TRAFD1, CXCR4, BCL10, USP24, TP63, THBS1, CNTNAP2, CD58, CARD11, CRKL, BTK, GP1BA, IL2RA, IL6, WNK2, ATM

Column: CAM4-13-e70525-s001.docx-0-Gene_name_1
Genes (49): ITPR1, SERPINE1, SMAD4, IRF4, PSEN1, MTOR, PPP3CA, NRXN3, SYTL3, SYK, RAPGEF1, KITLG, MYD88, SMAD3, RAF1, PRKCA, PPIA, MYLK, PTPRJ, KMT2D, PTPN1, NFKB2, NEGR1, MALT1, STAT3, SOS1, TBL1XR1, MAPK4, P2RY12, KDM6A, PF4, PTGIR, TGFB2, TFPI, IRF3, RYK, PTPN4, NFKBIB, KMT2C, ITGA2B, ITPR3, SLC8A1, OTUD4, ITGAM, RAG1, JAK1, ITGB3, PTPN13, MYB
